Paper: PMC7333363
Source: Rummagene, which extracts columns of genes from supplementary tables. Genes are given as human symbols even where the study used another organism, and not in the table's order.

Column: Data_Sheet_1.DOCX-3-Atom_1
Caption: an independent lineage. Similar results were obtained by using the maximum-parsimony and maximum-likelihood trees (**Supplementary Figures S26**)  Click here for additional data file
Genes (20): NUCLEOLIN POLR3F C4A C2 SUPT20H C6 TBL1XR1 C12orf57 C5 CKLF CD82 C3 POLR3H POLR3E PLAC8 POLR3G MIEN1 BBS9 C7 C9
